Source: Rummagene, which extracts columns of genes from supplementary tables. Genes are given as human symbols even where the study used another organism, and not in the table's order.

Genes (6): AEN, BAX, DDB2, GDF15, MDM2, RPL13A
Column: mmc1.docx-0-Gene_name

Genes (41): ABCA12, AEN, ANLN, ASPM, BAX, BUB1, CDK1, CDKN1A, CENPE, CENPF, CUL9, DDB2, DEPDC1, EDA2R, FOSL1, GDF15, H1-5, H3C2, HS3ST4, INPP5D, IQGAP3, KIF11, KIF14, KIF23, KRT6A, MDM2, MKI67, NCAPG, PCSK6, PLK4, RRM2B, SERPINI2, SNCAIP, SPATA18, TIGAR, TNFRSF10B, TNFRSF10C, TNS1, TOP2A, TPX2, ZMAT3
Column: mmc1.docx-1-Top_25_negatively_upregulated_genes_in_control_versus_8_Gy_CONV_and_FLASH; mmc1.docx-1-Top_25_negatively_upregulated_genes_in_control_versus_8_Gy_CONV_and_FLASH_1

Paper: PMC11833640
